Source: Rummagene, which extracts columns of genes from supplementary tables. Genes are given as human symbols even where the study used another organism, and not in the table's order.

Genes (58): API5, ATG4A, BBOX1, CCSER2, CD83, DDX18, DDX31, DDX4, DDX54, DNAJA1, DNAJC21, EI24, FILIP1, HAMP, HERPUD1, HSF5, HSPA5, HSPA9, HSPBP1, HYOU1, IFRD2, IGDCC4, LCT, LRIG2, LRRC59, LRRC8A, MAP3K5, MAPK6, MCRIP2, MKNK1, MTHFD2, NCOR2, NDUFS2, NFIL3, NFKB2, NOA1, NOX1, NR2C2, NR3C1, OGDH, PCK1, PIR, POLR1C, PTDSS2, SERAC1, SHFL, STK11IP, SYVN1, TET2, TG, THRSP, TIPE1, TNFSF10, TRAF4, TTC4, UGDH, XDH, ZFTRAF1
Column: insects-15-00326.nxml-Table_4-Gene_Symbol

Paper: PMC11121787
